Source: Rummagene, which extracts columns of genes from supplementary tables. Genes are given as human symbols even where the study used another organism, and not in the table's order.

Genes (182): ABL1, AKT1, AKT2, AKT3, ALK, ARAF, AXL, BLK, BMPR2, BRAF, BRSK1, BRSK2, BTK, CAMK4, CAMKK1, CAMKK2, CDC42BPG, CHEK1, CHEK2, CLK1, CLK2, CLK3, CLK4, CSF1R, CSK, CSNK1G2, DAPK1, DAPK2, DCLK1, DCLK2, DDR1, DDR2, DMPK, DSTYK, DYRK1B, DYRK2, DYRK3, DYRK4, EGFR, EPHA1, EPHA2, EPHA3, EPHA4, EPHA5, EPHA6, EPHA7, EPHA8, EPHB1, EPHB2, EPHB3, EPHB4, FER, FGFR1, FGFR2, FGFR3, FGFR4, FGR, FLT3, FYN, GRK1, GRK2, GRK3, GRK4, GRK5, GRK6, GRK7, HCK, HIPK1, HIPK2, HIPK3, HIPK4, IGF1R, INSR, IRAK1, IRAK4, ITK, JAK1, JAK2, JAK3, LATS1, LATS2, LCK, LIMK1, LRRK2, LYN, MAP2K1, MAP2K2, MAP2K3, MAP2K4, MAP2K6, MAP3K1, MAP3K2, MAP3K3, MAPK10, MAPK3, MAPK8, MAPK9, MAPKAPK2, MAPKAPK3, MARK1, MARK3, MARK4, MELK, MKNK1, MKNK2, MUSK, MYLK3, NEK1, NEK11, NEK2, NEK3, NEK4, NEK6, NEK7, NEK9, NLK, NTRK1, NTRK2, NTRK3, PAK1, PAK2, PAK3, PAK4, PAK5, PAK6, PASK, PIM1, PIM2, PIM3, PLK1, PLK2, PLK3, PRKX, PTK2B, PTK6, RAF1, RET, RIPK2, RIPK3, ROCK1, ROCK2, RPS6KA1, RPS6KA2, RPS6KA3, RPS6KA6, SGK1, SGK2, SIK1, SIK2, SRMS, SRPK1, SRPK2, STK11, STK16, STK26, STK33, SYK, TAOK1, TBK1, TEC, TESK1, TGFBR2, TLK1, TLK2, TNIK, TNK1, TNK2, TSSK2, TTBK1, TTBK2, TXK, TYK2, ULK1, ULK2, ULK3, VRK1, VRK2, WEE1, WNK1, WNK2, WNK3, ZAP70
Column: cddiscovery20159-s2.xls-Sheet_1-Unnamed_0
Caption: Click here for additional data file

Paper: PMC4979471
